Source: Rummagene, which extracts columns of genes from supplementary tables. Genes are given as human symbols even where the study used another organism, and not in the table's order.

Genes (5): PDIA3, GP6, DACT2, NHSL3, TXLNG
Column: jgo-16-02-628.nxml-Table_4-Factors

Paper: PMC12078830
